Source: Rummagene, which extracts columns of genes from supplementary tables. Genes are given as human symbols even where the study used another organism, and not in the table's order.

Genes (6): IL17RA STAT3 IL17A IL17F IL23R TNF
Column: MI2018-8206983.nxml--Gene

Paper: PMC6079402
